Source: Rummagene, which extracts columns of genes from supplementary tables. Genes are given as human symbols even where the study used another organism, and not in the table's order.

Genes (19): ATF4, BHLHA15, BTN3A1, CDC25A, DNAJB9, DNAJC3, EDEM1, FICD, FKBP11, FKBP14, GMPPA, MTHFD1, MYC, PCNA, PPAT, SEC24D, SERP1, SHMT1, SYVN1
Column: 41467_2024_50645_MOESM1_ESM.pdf-2-Genes

Paper: PMC11266509
